Paper: PMC12665764 (part 2 of 2)
Source: Rummagene, which extracts columns of genes from supplementary tables. Genes are given as human symbols even where the study used another organism, and not in the table's order.

Column: Table4.xlsx-Table_S4-1-Unnamed_3
Genes (723): AAGAB, ABAT, ABCA1, ABCB1, ABCC1, ABCC2, ABCC3, ABCF3, ABCG1, ABCG2, ABCG5, ABCG8, ABHD15, ACAT1, ACE, ACE2, ACHE, ACTA2, ADA, ADIPOQ, ADIPOR1, ADIPOR2, ADORA2A, ADRB2, AGRP, AGTR1, AHCYL1, AHR, AHSG, AIFM1, AKR1A1, AKR1C1, AKT1, AKT2, ALB, ALDH1A2, ALDH1A3, ALDH2, ALDOB, ALOX5, AMY1A, ANO1, ANPEP, AOX1, APAF1, APEX1, APLN, APOA1, APOB, APOM, APP, AQP1, AQP3, AQP4, AQP7, AQP8, AQP9, AR, ARG1, ASCL1, ASGR1, ATF2, ATF4, ATG12, ATG5, ATG7, ATP1A1, ATP2A3, ATP6AP2, AXIN1, BACE1, BAD, BAK1, BAX, BBC3, BCHE, BCL2, BCL2A1, BCL2L1, BDNF, BECN1, BGLAP, BID, BIN2, BIRC2, BIRC3, BIRC5, BIRC7, BMP4, BMPR2, BRCA1, BRCA2, BRF1, BSG, BTK, CA3, CALR, CAMK2G, CAMK4, CARTPT, CASP1, CASP3, CASP7, CASP8, CASP9, CAT, CAV1, CAV3, CBR1, CCK, CCL16, CCL2, CCL22, CCL26, CCL3, CCN2, CCNA2, CCNB1, CCND1, CCND2, CCNE2, CCR2, CD209, CD28, CD36, CD4, CD40LG, CD80, CD81, CD83, CD86, CDC25A, CDC42, CDH1, CDH2, CDK1, CDK2, CDK4, CDK5, CDK6, CDK7, CDKN1A, CDKN1B, CDKN2A, CEBPA, CEBPB, CES1, CES2, CETP, CFLAR, CHAT, CHRNA4, CHUK, CKB, CLDN2, CLDN5, CNR1, CNR2, CNTF, COG2, COL1A1, COMT, CPD, CPT1A, CPT1B, CRABP2, CRBN, CREB1, CREB3L3, CRH, CRISP2, CRP, CRTC1, CRTC2, CS, CSF2, CTNNB1, CTSB, CTSC, CX3CL1, CXCL8, CXCR4, CYCS, CYP11A1, CYP17A1, CYP19A1, CYP1A1, CYP1A2, CYP1B1, CYP21A2, CYP2A6, CYP2C19, CYP2C9, CYP2D6, CYP2E1, CYP3A4, CYP46A1, CYP4B1, DAO, DDIT3, DDX5, DEGS1, DGAT1, DIO1, DNAH8, DNAJC5, DNMT1, DNPEP, DPP4, DPYD, DPYSL2, DRD3, DSPP, DUOX2, DUSP1, DYRK1A, EDN1, EGFR, EGR1, EIF2AK2, EIF2S1, EIF4B, EIF4EBP1, ELANE, ELK1, ENDOG, ENG, ENO2, ENPP7, EPO, ERBB2, ERN1, ESR1, ESR2, ESRRA, ESRRG, F11R, F2, F2RL1, F3, FABP1, FABP5, FAS, FASLG, FASN, FCGR1A, FFAR3, FFAR4, FGF1, FGF2, FGF23, FH, FN1, FOS, FOXM1, FOXO1, FOXO3, FOXP3, FSHR, FTH1, FUS, FXN, FYN, G3BP1, G6PC1, G6PD, GAA, GABARAP, GABRA1, GABRR3, GAD1, GAD2, GADD45A, GADD45B, GAP43, GAPDH, GCG, GCK, GCLC, GDNF, GFAP, GGT5, GJA1, GK, GLB1, GLI1, GLIPR2, GLO1, GLP1R, GLUL, GMPPB, GNB3, GPBAR1, GPER1, GPI, GPR55, GPT, GRIN1, GRIN2A, GRIN2B, GSK3B, GSTM1, GSTM2, GSTO1, GSTP1, GUCA2A, GUSB, HAMP, HAVCR1, HCAR2, HDAC1, HDAC2, HDAC6, HDAC9, HDC, HDGF, HGF, HIF1A, HK2, HMGB1, HMGB3, HMGCR, HMOX1, HNF1A, HNF4A, HNRNPA1, HP, HPCA, HSD11B1, HSD11B2, HSD17B3, HSF1, HSP90AA1, HSPA4, HSPA5, HSPB1, HVCN1, ICAM1, IDE, IDO1, IFNB1, IGBP1, IGF1, IKBKB, IL10, IL12B, IL13, IL17A, IL17B, IL18, IL1A, IL1B, IL2, IL2RA, IL33, IL4, IL5, IL6, IL6R, INS, IRAK1, IRAK4, IRF1, IRF3, IRS1, ISYNA1, ITGA5, ITGAM, ITGAV, ITGB1, ITIH4, IVL, JAK1, JAK2, JAK3, JMJD6, JUN, KCNJ2, KCNN4, KDM3A, KDR, KEAP1, KHK, KL, KLF11, KLF4, KLK5, LALBA, LAMP1, LAMP2, LANCL2, LBP, LCN2, LDLR, LEF1, LEP, LGSN, LIPG, LOX, LPIN1, LPL, LPO, LRIG1, LRP1, LRP5, LTA4H, LY96, LYVE1, MAGEC3, MAOA, MAOB, MAP1LC3B, MAP2, MAP2K1, MAP2K2, MAP2K4, MAP2K7, MAP3K5, MAPK1, MAPK11, MAPK14, MAPK3, MAPK7, MAPK8, MAPT, MARK4, MBTPS1, MC1R, MC4R, MCL1, MCU, MECP2, MGAM, MGAT1, MGST1, MIF, MIP, MITF, MLXIPL, MME, MMP1, MMP10, MMP11, MMP12, MMP13, MMP14, MMP2, MMP3, MMP9, MPDZ, MPO, MPP1, MSI1, MTOR, MTR, MUC5AC, MYC, MYD88, NCAM1, NCF1, NDUFV2, NEDD4L, NEIL2, NEUROG2, NFATC4, NFE2L2, NFKB1, NFKBIA, NGB, NGF, NGFR, NKX2-5, NLRP3, NOS1, NOS2, NOS3, NOTCH1, NOX4, NPC1, NPC1L1, NPEPPS, NPHS1, NPHS2, NPPA, NPPB, NPR3, NPY, NQO1, NQO2, NR1H2, NR1H3, NR1H4, NR1I2, NR1I3, NR3C1, NSFL1C, NTF3, NTRK2, NUP62, NUS1, OCLN, ODC1, OPN3, OPN4, ORAI1, OTX2, P2RX4, P2RX7, P4HB, PAM, PARK7, PARP1, PAX6, PBK, PCNA, PCSK9, PDE4A, PDX1, PEA15, PECAM1, PFKM, PFN1, PGP, PGR, PIGK, PIK3CG, PIK3R1, PKLR, PKM, PLA2G7, PLAT, PLAU, PLD1, PLEK, PLG, PLP1, PNLIP, POMC, POMK, PON1, PPARA, PPARD, PPARG, PPARGC1A, PPID, PPP1R1B, PRDM13, PRDX1, PRDX2, PRKAA1, PRKAA2, PRKACA, PRKCA, PRKCB, PRKCD, PRKCE, PRKCZ, PRKD1, PRKDC, PRKG1, PRL, PROCR, PRSS1, PSEN1, PSMB6, PSME1, PTEN, PTGES, PTGR1, PTGS1, PTGS2, PTK2, PTK2B, PTP4A1, PTPN1, PTPN11, PTPN2, PTX3, PVALB, RAC1, RAD51, RARRES2, RASSF1, RB1, RBP2, RBP4, REG3A, RELA, REN, RFX5, RHO, RHOA, RIT1, RORA, RPS6KA3, RPS6KB1, RXRA, RYR2, S100A1, SCAP, SCARB1, SCD, SCP2, SELE, SELP, SERPINE1, SFTPB, SGK1, SGMS2, SHBG, SHH, SIAH1, SIGMAR1, SIRT1, SIRT3, SLC15A1, SLC16A1, SLC17A5, SLC19A2, SLC1A2, SLC2A1, SLC2A2, SLC2A4, SLC32A1, SLC5A1, SLC6A11, SLC6A3, SLC7A11, SLC9C1, SLCO1B1, SLPI, SMAD2, SMO, SNAI1, SNCA, SNX8, SOAT1, SOD1, SOD2, SPARC, SPHK1, SPP1, SRC, SRD5A2, SREBF1, SREBF2, SRR, STAR, STAT1, STAT3, STAT5A, STAT5B, STIM1, SULT1A1, SULT1E1, SYK, SYN1, SYN2, TAS2R39, TCF4, TEK, TFAM, TGFA, TGFB1, TGFB2, TGFB3, THBS1, TJP1, TLR2, TLR4, TLR8, TMED2, TNF, TNFRSF11B, TNFRSF1A, TNFRSF9, TNFSF10, TNFSF11, TNNI3, TOP1, TP53, TPO, TRAF2, TRAF6, TRPA1, TRPV1, TRPV2, TRPV3, TRPV4, TSPO, TTK, TTR, TWIST1, TXN, TXNIP, TXNRD1, TYR, TYRP1, UCHL1, UCP1, UCP2, UCP3, UGT1A1, UGT1A3, UGT1A9, UHRF1, UNC13A, UQCRC1, USP10, VAMP2, VCAM1, VDR, VEGFA, VIM, VWF, WT1, XBP1, XDH, XIAP, XRCC6, YARS1, YIF1B, YWHAZ

Column: Table4.xlsx-Table_S4-2-Table_S4-2_List_of_overlapping_genes_between_745_drug-target_genes_and_150_top_AD-related_hub_genes
Genes (60): ABCA1, ACE2, AHSG, AKT1, APOB, APOM, BRCA1, CAMK4, CD36, CDH1, CRP, CTNNB1, CXCR4, EGR1, F2, FOXP3, G3BP1, GAPDH, HDAC1, HDAC2, HDAC6, HGF, HSP90AA1, HSPB1, IL1A, IL2, IL4, IL6, IRAK1, IRAK4, ITGB1, JAK2, JUN, KDR, KEAP1, LPL, MAPT, MTOR, MYC, MYD88, NPPA, NPY, PARP1, PRDX2, PRKCA, PRKCB, PRKCD, PRKCE, PTEN, RAC1, REN, RPS6KB1, RYR2, SNCA, SREBF2, SYN1, TNF, TP53, VCAM1, YWHAZ

Column: Table5.xlsx-Table_S5-2-Table_S5-2_Identification_of_significantly_differentially_expressed_genes_in_Alzheimer_s_disease
Genes (309): ABCC12, ABCC2, ACTN3, ADAD2, ADAM33, ADAMTS2, ADCYAP1, ADGRG5, ADORA2A, ADRA1D, AGTR1, AHSG, AKR1B10, ALB, ALOX12B, ALOX15B, AOC1, ARL4D, ATAD3C, ATOH7, ATP12A, BAAT, BARHL2, BEX5, C11orf86, C16orf90, C1orf105, C1orf94, C20orf173, C3orf80, C5orf58, C6orf118, C9orf153, CA12, CARTPT, CCDC102A, CCDC154, CCDC184, CCL26, CCNA2, CCR2, CD244, CD38, CEACAM16, CEL, CENPH, CHI3L2, CHRNA5, CHRNB4, CKM, CLDN18, CLDN9, CLEC18A, CLEC18B, CLEC4F, CLPSL2, COL27A1, COLEC10, CPS1, CRH, CRYBB1, CRYM, CSF3, CT55, CXCL10, CXCL11, CXCR1, CXCR2, CXCR5, CYP4B1, DDIT4L, DLX4, DNAH11, DNAJB1, DNASE1L2, DSG3, EFCAB3, EFHB, ELANE, EPGN, EPHX3, EPS8L3, ERN2, ERVV-1, ESCO2, ETV7, EVA1A, EVC2, EXOC3L4, F3, FABP1, FAM151A, FAM3D, FAM47C, FCGR3B, FOXJ1, FREM3, FSCN3, G0S2, GABRR2, GADD45A, GAREM2, GDPD3, GJA5, GLI1, GMNC, GNAT1, GNRH1, GPD1, GPR141, GRK7, GYS2, HCAR3, HCRTR1, HEATR9, HEPACAM2, HES5, HGFAC, HIF3A, HIGD1C, HLA-DQB1, HMGCS1, HSD11B2, HSD17B8, HSPA1A, HSPB3, HSPB7, HTR3B, HTR3E, IGF2, IHH, IL1A, IL1R2, IL22RA1, IL3, IL7R, IQGAP3, IRX2, IRX5, ITGA10, IZUMO1, JAML, KCNE2, KCTD14, KHDC3L, KIF2B, KLHDC7B, KLK14, KLRC4-KLRK1, KRT17, KRT19, KRT5, KRT81, KRT83, LBP, LBX2, LCN1, LCN10, LCN2, LDHC, LHCGR, LIF, LINGO4, LMNTD2, LRIT1, LRRC46, LTA, LYG1, LYRM9, MAGEC1, MAJIN, MAMDC4, MAS1, MCHR1, MGAM2, MPO, MRGPRF, MROH5, MROH6, MS4A14, MSC, MTFR2, MUC5AC, MUC5B, MUCL1, MYBL2, MYH4, MYH8, NAA11, NAT16, NEK2, NEUROD6, NLRP14, NLRP4, NMRK2, NPAS4, NPTX2, NRN1, NUP210L, ODF1, OIT3, OLAH, OPTC, OR13A1, OR1F1, OR1Q1, OTOG, OTOGL, OVOL3, PAK1, PAM16, PARPBP, PCP2, PCSK1, PITX1, PIWIL1, PLK4, PMAIP1, PMEL, PPBP, PPEF1, PRKX, PRMT8, PROK2, PRSS35, PRSS8, PRTN3, PSPN, RASA4, RBM3, RBMXL2, REP15, RFX6, RFX8, RGS4, RIIAD1, RNF151, RORC, RPH3A, RRAD, S100A4, SAA2, SAP25, SCG2, SCN4A, SCNN1G, SDSL, SEC14L4, SELE, SERPINF2, SFN, SFTPA1, SGO1, SH2D3A, SH2D7, SIRAL2, SLC10A1, SLC16A6, SLC22A31, SLC23A3, SLC35G6, SLC39A2, SLC52A1, SLC5A3, SLC7A9, SLN, SMIM24, SMTN, SOWAHB, SPACA6, SPATA19, SPATC1, SPDEF, SPOCD1, SPTBN5, SRRM5, SST, STAT4, STON1, SUCNR1, SYTL1, TAC1, TBX5, TCAP, TCP11, TEKT2, THRSP, TJP3, TKTL1, TLR9, TNFRSF6B, TNN, TSACC, TSHR, TSPAN10, TUBA1A, TUBB1, UCP1, UPK1A, UPK2, USH1G, VGF, VNN2, WFIKKN1, ZGLP1, ZIC2, ZIC5, ZNF683, ZNF878
